Paper: PMC9178877 (part 3 of 3)
Source: Rummagene, which extracts columns of genes from supplementary tables. Genes are given as human symbols even where the study used another organism, and not in the table's order.

Column: 12953_2022_193_MOESM4_ESM.csv--Symbol
Caption: Additional file 4
Genes (1391): MCM7 SLC3A2 GAR1 POU4F3 HSPH1 KYNU RPS28 UFL1 POLR2B NUP133 EIF4G2 PRMT1 ARF5 SLC7A5 CSTF2 SRP9 SF1 GDI2 MRPL19 SNRNP200 ATP6V1B2 SLC1A5 FAM120A MGST1 RPS14 MIF CRIP1 ATP5MF-PTCD1 MTA2 ECHS1 DNAJC1 EIF3G PRPF19 XPO5 NOP58 SRSF9 RPS27L HNRNPUL1 WDR3 NDUFS3 DDX56 SMARCA5 RRP12 SNIP1 FASN MEPCE MDC1 OPA1 RAB6A UQCRFS1 SAR1A APOBEC3C STRAP RAC2 CCDC86 CDC42 FDPS SCAMP3 DDX42 ILK VDAC3 CYP4F11 AHNAK HNRNPA1 PRRC2C LENG8 RBMX TBL1XR1 PARP1 DNAJC11 NKRF ANXA1 LARP1 HNRNPM MRPS11 H1-0 TBL3 IPO7 EBP TMPO XPOT YWHAQ CPSF6 RANBP2 RCL1 COPG2 MRPL20 VKORC1 KRT81 SMU1 LRRC59 DCAF13 PHF5A TALDO1 MRPL30 RPS4X AARS1 FKBP4 ATP1B1 FEN1 GLS RPL37A HLTF MDH2 MAGT1 SENP3 MRPL16 VRK1 COPA PSMA2 LBR SSB SMARCA4 DDOST PSMC3 SLC25A24 SEPSECS CTBP2 PPP2CA MDN1 RRS1 NOP2 SRSF5 RO60 MOGS NOLC1 OAT MRPL47 ALDOA TMEM41B NIBAN2 TLN1 POLR2C RFC1 XPO1 PTGES3 PTPN6 SPTBN1 CYP2S1 EIF2S2 AHCYL1 SON RTCB KRAS TOR1AIP1 CBX3 EIF4E USP7 HNRNPH1 HINT1 EIF4G1 RECQL KHDRBS1 CUL4B PSME3 CSE1L ACAT1 TWF1 CAPN2 SFXN3 DSTN KATNAL2 P4HB ABCC1 NUP98 RAB5C CCT7 DDX23 RTN4 AP3D1 ACOT13 SNRPD1 KRT17 WASHC4 MCM6 RBM12B STAT1 PSPC1 ANXA11 PGK1 SSRP1 NDUFV1 DDX3X MRPS18B TRIM25 PSMD13 USP9X ARL1 RFC2 ACADSB TMEM33 NDUFA10 SNTB2 CSNK2A1 GPATCH4 DYNC1H1 UBAP2L DARS2 RUVBL2 PNN HK1 SLC25A4 RPL10A UGDH KRT6A CAPRIN1 ATAD3A POLDIP3 SRRM2 RPL15 GCN1 PSMA4 TXN BSCL2 NOL10 MRPL37 SFPQ UTP11 RAD50 HSP90AA1 DHX38 RPL36AL DRG1 TUBB3 VPS35 RRAS2 CAP1 IDH2 MGST3 ACLY LYAR U2AF2 CYC1 MTHFD1L COA3 ATP1A3 ECH1 FUBP1 BUB3 DNAJC13 FH MRPL24 ATP5MG PSAT1 DNAJA1 DHX37 PIGK IMMT UBLCP1 TUBA1C BAG2 ATP5F1C PA2G4 COPG1 TOP2B POLR2A MKI67 CHAMP1 HNRNPUL2 SNRPN VDAC2 RPL9 EIF2A SEC61B RPL27 CACYBP S100A10 RPL18A UGP2 FUS CYP1B1 SART1 HNRNPAB ME2 CAPN1 ANXA2 LUC7L3 RBM4 CCDC137 RPS3 CSNK2A2 TFG PSMD11 USO1 MRPL27 CAD WDR12 NOC2L ATP12A METAP2 PPP1CC RCN2 IDH3A LARP4 PDIA3 RPS21 G3BP2 PYCR1 ADAR C11orf98 CBX5 PRKCA RSL1D1 DDX18 SRP72 HRG MVP THOC2 RNPS1 PEX13 HDLBP MCM3 HSD17B4 EFTUD2 PHB2 CKAP4 RNH1 ADAMTS6 GSTO1 TAF15 RBBP4 TRIP13 TUBB8 CP RPS10 IGK COX7A2 ATP5PB RPL8 COPB2 EMD TCOF1 RPL36 KRT19 PPIG URB1 CUL2 VASP SLC2A1 MRPS15 YARS1 UBE2M ARF4 PYGL YBX1 ILF3 RAB8A HSPA6 IDH3G KRT10 SF3A1 EEF1B2 XRCC5 NUP93 DSP ATIC TRAM1 RAB14 SNRPC ACTR2 LSG1 KRT5 PPP1CA FSCN1 SNRPF DLST WDR75 RPL17 TXNRD1 RPL24 EZR PNPT1 PTRH2 MRPL21 SLTM RPL35 PFN2 GPAT3 SLC27A2 DERL1 MRPL10 CHTOP RPF2 AKR1B10 H2AZ2 SND1 PRPF3 MRPL33 HNRNPF NOP14 CNBP ETFB CFL1 DDX52 HNRNPH2 PPIA RPL26 APOA1 PABPC4 POP1 MCM4 TUBB4A RPS6 MEMO1 RBM15 GANAB MRPL57 LSM12 KRT16 JUP HSD17B11 KRT85 HNRNPU CLTC RPL23A NSUN4 VPS26A MRPL18 BMERB1 H2BC12L MT-ATP6 PSMC5 SNU13 TM9SF2 FASTKD4 MCM5 MISP DYNLL1 TBL2 OSTC ABCF2 ETF1 EEF1A1 DDX50 ARHGEF1 CDS2 U2SURP CCT4 CNOT1 IGF2BP1 NUDC H1-4 ETFA KRT18 MBOAT7 APMAP SFXN1 EIF2S3 KIF23 SRRM1 NDUFS7 ACSL4 RAB5A TAGLN2 UMPS RRP1B DIS3 TRIM21 CLPTM1 RPS16 TCP1 DMAP1 PFN1 IMPDH2 WDR36 TMED10 SRPK1 FXR1 PDHX BOLA2 TSPO LIMS1 MRM3 EIF3L CMAS FLII SOAT1 LPGAT1 SUPT5H PSMD3 PSMA6 RPL22 PSMA1 PCBP2 NCKAP1 DYNC1LI1 NFKB2 LDHB EIF5A RPL32 ARPC1B RHOA CAPZB CCDC59 DHX8 SART3 RPS23 ENO2 GPI SF3B2 SEC24C SYNCRIP CDC5L MAP2K1 LUZP1 LGALS1 SEC22B NUMA1 SARS2 LAP3 TMEM97 HLA-A PRDX5 SLC25A11 NIP7 ATP5F1A YARS2 EIF3I NUP153 AHCY RPS13 IPO4 RPS18 OGDH NDUFA9 DDX31 YIPF5 SHMT2 EIF2AK2 MCM2 GCLM PSMB4 RPS15 RPL35A MYBBP1A EEF2 GTF3C3 TSLIG3A DECR1 GEMIN4 CPT1A PNO1 MRPS5 ALDH1B1 DNM1L TTN RPL38 KHSRP MACROH2A1 RPS8 RARS2 TNFAIP2 GDAP1 GNAS STOM DHCR24 RRP8 RPS27 VARS1 IARS2 WDR1 EIF4A3 SF3A2 RPL31 RNF213 UBE2I DHCR7 GAPDH SMC1A ARPC2 KRT8 AKR1C2 PRKDC SRRT TMEM214 NDUFA12 DDX1 SLC25A10 CTTN SLC25A6 TPM3 RPL10 RRP15 EBNA1BP2 MPHOSPH10 ACP1 GFM1 GNB2 CNP CIAO1 ARF1 UTP15 NSA2 KRT7 RAB34 FLOT1 ACTN4 FBLL1 PPIB PSMB1 PMPCB PRMT5 SURF4 PSMA5 CYP51A1 TRA2B PTBP3 PRDX4 SRP68 RRBP1 TRA2A CPS1 NCAM2 S100A8 AIFM1 COXFA4 HMGA1 SRSF6 GSPT2 H4C8 TNS3 SERBP1 DDX54 RPS17 RPSA SUCLG1 NAP1L1 MRPS25 HPGD GNB1 PITRM1 CYB5R3 RSL24D1 DDX5 MTUS1 DDX27 EEF1D UBA2 SNRPD2 SPTAN1 UBE4A FXR2 MRPL4 EIF4A1 EIF6 NARS1 FDXR TRAP1 ZFR TOMM22 FGG ACO1 LLPH MCU IGF2BP2 HNRNPLL TST KPNA2 RPL5 SPRR2F RDH10 RPP30 NKAPL COTL1 SEC61A1 ERLIN2 HEATR1 HKDC1 RAB27A PSMB3 EHD2 PICALM MRPS26 RTRAF EIF3F EEF1G ZNF326 LASP1 CTSB ATP6V0D1 NLN HNRNPDL ACAA2 CMSS1 G6PD SEC23IP NSF SPATS2L RPL34 UBA1 PUM3 POLRMT PLS3 TOP2A HSPD1 GNL3 RPS24 TARS1 HSPA4 MRPS9 RPS25 MAP1B DCD SRSF3 MACF1 PPA2 SLC25A12 RUVBL1 COQ5 UBA52 RPL7L1 RBM28 BASP1 USP39 GPX8 SRSF1 EIF3E SAMM50 CANX SAFB2 WDR77 NDUFA13 GCLC TSFM SMAD3 MRPS17 ALDH3A1 U2AF1 RPS5 NUP155 SNRPD3 ALYREF NTPCR H3-7 NOP16 MRPS34 PRPS1 ATP5F1B DDB2 TRMT6 NOL6 DDX6 RPL29 BAIAP2L1 CCT6A MRPL35 AP2S1 CSTF3 ARL8B RFC5 ABCE1 FAF2 INA PSMB5 PRP4K HSD17B10 FLNA LARP7 AGPS ADD1 SLC35F6 VDAC1 MTCH2 SAFB AP1G1 EIF3D ECI1 RIOX1 DNM2 PGAM5 KPRP MRPS35 RHOG AP2A1 NONO TARS2 MYO19 RNPEP MRPL32 RBM47 ATP5PO RARS1 POLR1E FGA WDR5 PPP1CB PABPC1 MYEF2 PAFAH1B1 GBE1 KDELR2 ATP6V1H BRIX1 C1QBP UQCRC1 CLPX RGPD3 PES1 TM9SF3 TOP1 NOP56 KRT14 RPN1 CPNE3 KIDINS220 ACIN1 STAT3 MRPL9 NDUFC1 H1-3 CSDE1 JAK1 MRTO4 PC MRPL22 NR3C1 PSMD1 SPCS3 MYO1B RANBP1 MRPL15 NEMF ANXA7 MAP4 NDUFS1 PPP2R1A HNRNPA2B1 CDIPT GSTP1 SMARCD2 ERH FMR1 SF3B3 ALB CYFIP1 KRR1 RBM34 GTPBP4 RAB11B MRPS18A NOP53 SRSF10 NOL7 PUS1 DPYSL2 MRPS2 DNTTIP2 GEMIN5 S100A9 SNRNP70 ZC3H15 RPS9 PTDSS1 TRMT1L ATP6V1C1 PAPSS1 MYO1E SNW1 EMC1 TUFM NCEH1 ACADM CSNK2B NPM1 TECR AK3 HSPA8 RDH11 PON2 UTP20 MYO1C NCOA5 GNA13 SDCBP UQCRQ HADHB NACA HUWE1 SSR4 GSTK1 MTREX RAB2A RPL13 ZMPSTE24 DDX21 EPRS1 ACTR3 TJP1 NUP107 SLC39A7 PCNA RAB7A CYP24A1 WDR33 IDH3B ITPR3 SRSF7 CFAP44 PCM1 PELP1 KNOP1 EGFR MRPS22 MRPS12 ACOT1 GRWD1 FAM107B ZC3HAV1 S100A4 DNAJA2 CAND1 STRA6 THEM6 PAK1IP1 PYGB BYSL UPF1 MRPS27 RPL21 CBR1 MRPL28 HSPA1A PGAM1 SF3B6 SCD CLIC1 PDHB SRSF2 PTCD3 FLNB ANXA5 SPCS2 UQCRC2 EARS2 RPL19 ALDH3A2 PDIA4 ACOT9 PKM NAMPT TIMM50 ALDH2 SUCLA2 BCLAF1 PLAA IDH1 SRC NIPSNAP2 RPL13A CSTF1 MRPL38 PSMD12 SURF6 RPS19 SNRPA IQGAP1 RPL12 MATR3 MRPL44 EIF3C SUCLG2 NOL9 TMEM126A RCC1 RB1CC1 BCAT2 FARSA PARN DLD MAP7 NOC3L RPL30 CLPTM1L DHX57 RAB1A OLA1 DKC1 KRT9 AKR1D1 BOP1 NCLN ATP5MK MYL12A NGDN FLG2 NIPSNAP1 CLN6 MT-CO3 ALDH18A1 NAA15 PPAN-P2RY11 F2 AP1M1 HSPA5 AKAP8L HP1BP3 ESF1 EPB41L1 SNRNP40 LARS1 UTP14A CPSF7 ESYT1 HNRNPL HRNR RPL23 TFRC FARSB EXOSC10 MBNL1 TKT KRT2 MYL6 C3 RPS3A NSUN2 AKR1B1 RPL36A DDX51 MRPL2 RALY POLR2H HDAC2 DDX10 SLC25A1 EMC3 FAR1 SBSN LYZ SSBP1 H3-3B ERLIN1 MIPEP AP3B1 H1-10 HNRNPH3 ATP1B3 HINT2 EIF2S1 BAZ1A SRP14 SDHA PGD RBBP7 SPR ATP2B1 PRPF31 CAMK2D IMP4 NDUFS2 FTSJ3 ACADVL PIGN ABCD3 COPB1 LTA4H DHX9 AGPAT5 EWSR1 LAMA5 CSNK1A1 BTF3 GNL2 TARDBP ILF2 PDIA6 RPS6KA1 PIGT RPL26L1 HSPB1 NME4 TRIP12 PDCD11 RPLP0 RPL7 RPL3 SLC12A2 HCK HMGCS1 AHNAK2 GATAD2B SEC23A UTP18 RRAS UCHL1 FADS2 DTYMK HDHD5 HNRNPA0 CCT8 PSMD8 RPS2 NUP35 MTDH TUBB2A MRPL43 RPN2 MDH1 ABCC2 HCFC1 PHGDH TMCO1 HNRNPA3 MAT2A ELMOD2 TUBA4A TMX1 CAVIN1 RPF1 CCT2 ARCN1 CORO1C RRP1 ARPC4 RPL6 DDX39A DSC1 CORO1A GRN AP2M1 PDCD6 BLVRB NUP205 EXOSC3 LCLAT1 GLUD1 AKR1C3 LONP1 PHF6 LMCD1 RAB10 MTHFD2 PIGU H2AC4 PWP2 NUTF2 CAPZA2 RPS20 STT3B GBA1 RPS7 PRPF6 TOMM40 TRMT10C EML4 MYOF ZNF207 ZNF512 SLC25A13 SLIRP PRDX1 PSMD14 RBMX2 PCK2 TUBB LMNB1 RAB3B ACACA NOC4L UTP3 PSMC1 BAZ1B HSP90AB1 RAP1A LMO7 CCT5 NPEPPS RPS12 DERA TUBAL3 C5 RAB8B GOT2 IRF2BP2 CSRP1 MRPL14 OTUB1 DLAT NPM3 PYCR2 FIP1L1 LMAN1 PSMA3 ASPH ARF6 PRPF8 DNAJA3 SRPRB COIL FANCI CLU YWHAG HSPA2 PARP4 IMP3 RAB13 RCC2 EFHD2 PCBP1 ANAPC1 GMPS PFKP TNPO1 TUBA1A CCT3 TRNT1 H1-5 AHCTF1 PRPF4 XRCC6 PAWR HADHA STAU1 HDAC1 RPL14 SEC31A NMT1 SLC25A3 HSD17B12 PHB1 YWHAZ PRORP SF3B1 HACD3 EIF4B MRPL41 PDCD6IP RPL18 MRPS21 PSMD2 TRIM28 UBR4 TEX10 YBX3 DHX15 AGK DNAJC10 CTR9 P4HA1 EPHX1 PABPN1 SEC11A CENPV NOP10 SAP18 NDUFS8 CHLSN HNRNPK BMS1 PRDX3 RPS26 MTHFD1 STOML2 SERPINH1 NSDHL DDX24 SLC6A6 RBM14 AGR2 CCAR2 ASNS SLC25A5 MRPS14 NUCLEOLIN YLPM1 MSH6 ESYT2 SGPL1 INF2 RAP2C PRPF38B MRPL34 KIF5B PSMC2 ZNF761 RPS19BP1 PON1 DIMT1 KPNB1 HADH XRN2 KPNA1 CS TUBB6 SQSTM1 POP4 NAXE NIFK REXO4 LDHA S100A6 SIPA1L3 NR0B1 MRPS16 PTBP1 LUC7L2 CHD4 MYH9 ABCF1 RPS29 ZNF638 RPL7A SNRPA1 DSG1 NCAPD2 AHSA1 TPI1 AP1S1 FAU ATP2A2 PTGR1 MYO6 RAN FBL ADAM9 RANGAP1 NCCRP1 DPM1 NME1 NIT2 YTHDF2 KRI1 GART AIMP2 SUPT16H GNAI2 GFPT1 DEK UBTF SMC3 TMEM205 RACK1 NUP160 AP2B1 IGF2BP3 WDR46 ELAVL1 MT-CO2 TFB2M DHX30 RPL4 NLRX1 PSMC4 EHD1 RPS11 PSIP1 ENO1 RAB18 LAS1L WARS1 TUBG2 RRP7A PSMA7 ACSL3 EIF3B ALDH1A1 DDX17 EPHA2 ATL3 PRPF40A ATP1A1 ACTR1A MYO5A CTPS1 YWHAB DDX46 RPS27A MRPL3 PDHA1 NQO1 PSMB2 HSPA9 BAG6 CEBPZ RAB21 EIF5B HNRNPD TMTC3 ATP6V1A GADD45GIP1 KARS1 CPOX PRDX6 ACTN1 C4B DARS1 RPL28 MSH2 LRPPRC RRP9 NUP188

Column: 12953_2022_193_MOESM4_ESM.csv--Alias
Caption: Additional file 4
Genes (1216): S100A8 GCLC NCOA5 RBM27 TCOF1 PIGK PRMT1 CDC5L UBLCP1 NOC4L BZW1 IMP3 BYSL AP2M1 AKR1C3 SLC25A5 ILF3 ZFR FLII UTP15 HDAC2 PCNA CLTC GRN MRPL27 NCEH1 RRP7A MTDH MRPL21 APMAP CCDC86 PFN2 TARS1 ME2 UBAP2L UQCRFS1 CTR9 PAK1IP1 SMC3 XPOT SNRPC AHNAK2 GAPDH PELO MDC1 FLNA USP39 RPL6 RPL24 CYC1 ACTR1A NUP188 PLAA MRPL34 H1-4 RAB8B NR0B1 PPA2 S100A10 SMARCA5 NACA TFRC FAR1 KIF23 TRAP1 ACTN4 MAT2A NIFK TNS3 TRIM28 CYP1B1 VPS26A CAPN2 RBM12B TTN FANCI UGDH IDH2 NOL6 NMT1 HSD17B4 EIF4B CDIPT SRSF7 AKR1B1 PRKDC LUC7L2 PSMA6 PTPN6 CTBP2 SFXN3 INF2 EPB41L1 RBBP4 PHF5A URB1 NONO ZC3H15 RPL26 SLC25A6 PRDX3 CTSB MACF1 NOL9 PABPN1 ZNF512 BASP1 UTP11 SENP3 AHCTF1 PGAM1 PHGDH CLPTM1 RPS7 TBL3 TNFAIP2 CSNK2B NARS1 CACYBP CAPRIN1 GFM1 HADH U2SURP AGK MYBBP1A RPS9 RPS3A HSPA9 CYB5R3 POP1 TLN1 RPL18A SLC2A1 MRPL33 RPSA COPB2 ATP6V1H PDIA6 CLU ALDH2 RRAS2 RAB5A HADHA LMNA SURF6 NDUFS7 IDH3G BUB3 ALDH3A1 NOP14 COPG2 SFXN1 PON1 PCBP2 MYO1B AGPAT5 CCDC137 DDX24 MEMO1 CTPS1 ACTR3 SEC24C VPS35 NUP205 ALB TMEM41B CIAO1 SNTB2 SDCBP GNB2 TRIM25 CANX MRPL2 PAFAH1B1 PNPT1 NDUFS1 AKAP8 TOP1 FKBP4 ZNF638 KATNAL2 RNPEP G6PD GDAP1 SRRM2 EMC3 MRPL43 APOBEC3C SEC61B EIF2A SNRPF LMO7 GADD45GIP1 HSP90AB1 RPL34 KRR1 LPGAT1 RAB7A XRCC5 RPL26L1 SEPSECS CPOX BAZ1A BCAT2 CCAR2 RPS8 NQO1 RPS17 SF3A1 GART UBE2I PSMC2 NLRX1 RPL13A RALY UFL1 AP3B1 TCP1 TOP2B SLC25A10 LDHB TXNRD1 RPS29 FBLL1 PDCD6IP KRT17 RAN UQCRC2 DMAP1 PEX13 UTP3 MCM2 ACAT1 NUCLEOLIN TRMT1L HEATR1 HDHD5 KPNB1 SRC YBX1 RPS11 TUBAL3 RACK1 NSUN4 AP1M1 SRP72 FXR2 DEK MRPL32 SEC11A MTREX VARS1 PIGN MDH2 AIMP2 OTUB1 SSR4 MRPL41 SURF4 PRPF19 HRNR CKAP4 GNL2 PICALM MCM3 SF1 PRPF8 S100A4 RBMX2 PIGT RPS21 ECH1 WDR1 RUVBL1 CPT1A EEF1B2 SLIRP CLIC1 PCK2 FH SBSN SLC25A4 DDX52 MRPL28 MTA2 RRP12 PPP1CA PTGES3 ADAR LARP4 TMX1 RPL31 PSMB3 AGPS IGL RRS1 HKDC1 CCT8 DDX1 PAWR PPP1CC ADAMTS6 LARP1 YARS1 RPL19 CCDC59 P4HA1 UQCRC1 CYP2S1 LONP1 NIPSNAP2 NUP155 LYZ AK3 EMC1 PGD RCC1 TUBA1C PDCD6 PCBP1 PRPF40A SGPL1 HNRNPUL2 ALYREF RPN2 STOML2 RNH1 IARS2 PSAT1 SRP9 NLN ATP5PO DNAJA3 GFPT1 NAT10 TUBB2A PELP1 EEF1G RANBP1 MIPEP DNAJC1 TRMT10C AIFM1 NGDN KRT5 FBL DCD UTP20 HCFC1 CAD HSPD1 RPS15A PSMA2 CYP24A1 ZMPSTE24 MRPS2 IPO7 DLD DHCR24 DERL1 PSMA3 DYNC1H1 MISP RPS2 IMPDH2 TXNDC5 BLVRB RPL36AL TMEM214 MRPL37 CUL2 GOT2 WDR36 MRM3 IGF2BP3 PPIA POP4 AP2S1 GBE1 VCP PTGR1 TBL2 LARS1 CLN6 MYL6 PLS3 ATIC AHCY SF3B1 PRMT5 ABCC2 NUP35 MRPS12 TIMM50 RPP30 SAMM50 NSF HDLBP TJP1 CAP1 KHDRBS1 SSRP1 RBBP7 CCT4 TSFM DARS1 RPL30 DRG1 POLR1E BAG6 MATR3 HADHB DDX39B STAT3 THRAP3 NDUFS2 VASP FAM120A MRPL18 HINT2 BAG2 GEMIN5 MRPS18A MRPL38 PSMC5 DLAT PARP1 STT3B RNF213 DHCR7 IDH3B IQGAP1 LUZP1 MTCH2 LMAN1 SPCS2 PSMD1 RAB34 SQSTM1 TAF15 WARS1 RPS24 RPS6 STOM CSRP1 EMD DSP HSD17B12 RFC2 POLRMT MRPL24 SNIP1 MTHFD1L PSMD12 EXOSC3 ACAA2 MTHFD2 C5 GCLM PON2 NEMF BMERB1 CSTF3 PPIG MRPL44 OGDH TRIP12 ETFB CCT5 DDX10 SSBP1 ASNS ZNF326 NIP7 RBM28 NSUN2 JAK1 PUM3 MRPS27 YBX3 H1-3 PPP2R1A SNRNP40 RPL7 MOGS ETF1 MRPL22 RPS27L AP1S1 DHX38 SQOR RRAS SART3 DDX46 SEC23IP AARS1 MRPS17 EIF3G ANXA7 FARSB DDX50 MCM7 PITRM1 FDPS ACTN1 AP1G1 RPL29 RPS25 RPL36 RPS20 MKI67 CORO1C CRIP1 MRPS16 C1QBP SLC25A1 H2BC12L GTPBP4 G3BP2 HNRNPL FADS2 TRNT1 PRRC2C DARS2 HNRNPA2B1 PSMC1 SRSF10 CAVIN1 ERH SMARCD2 YWHAE PDCD11 PRPF6 DIS3 NOC3L RPS3 SNRNP200 ATP1A1 CDS2 MYO1E RFC1 SNW1 AGR2 CNOT1 DDX42 NCCRP1 VDAC3 EIF4A1 ACP1 RDH11 SUPT5H DIMT1 TEX10 NUP160 PFKP UTP14A EIF3B KHSRP MRPL20 MYO5A NOP56 RPL17 HACD3 CP RPS16 UGP2 KIDINS220 PSMB1 CDC42 RB1CC1 RRP8 DPYSL2 ABCD3 CLPX UBE4A PTRH2 ATP1B3 COA3 SERPINH1 TPI1 EEF1D EPHX1 SAFB2 CPSF6 NOC2L ZNF207 TUFM RNPS1 DNAJA2 ARF4 HSPH1 NUP153 BTF3 ECI1 RPS4X RPL38 NIBAN2 TMEM97 RPL8 TM9SF2 TNPO1 RRP15 PYGL RPS5 FUBP3 DDX47 GDI2 DDX27 TARS2 USP9X ALDH18A1 LARP7 CBR1 RECQL CYFIP1 FTSJ3 CS SF3B3 WDR77 ANXA11 SPR RCC2 OPA1 DPM1 LAS1L NDUFC1 ACACA HSD17B11 RPS14 ARF6 CTTN RPS10 RRP1B UBR4 EIF5B NDUFA9 MRPL10 ILK KRT2 HMGCS1 AP3D1 RPL10A NCKAP1 TRIP13 KRT9 MYEF2 XPO1 MRPS22 ATP5MG PNO1 MRPL14 LMNB1 CAPZB NOP10 MRPS25 ANXA1 ATP5MK PSMD13 FASTKD4 NUP107 DDX23 SDHA PABPC1 NOL10 RPS19BP1 EIF2B4 HNRNPAB VDAC2 ARPC1B RPL23A RPF1 RPL14 RPF2 BSCL2 IMMT SLC1A5 HNRNPUL1 DHX9 ABCF1 CBX3 PSMD2 LTA4H TALDO1 SLTM ENO2 IDH3A MRPS15 PSMC3 EFHD2 CHD4 TAGLN2 HRG POLDIP3 LSM12 CHAMP1 CPNE3 TOR1AIP1 RAB5C CSE1L SLC3A2 SYNCRIP EIF3L SERBP1 BOP1 INA LRPPRC FGG KRT7 TMTC3 HK1 RSL1D1 SLC25A11 RAD50 ITPR3 IRF2BP2 FEN1 CCT3 DHX8 MGST3 TMEM205 NUP133 ACSL3 CSTF2 RPS27 FASN PWP2 DDX17 YWHAZ MDH1 PFN1 ATP1A3 SLC7A5 MPHOSPH10 CYP51A1 RPL4 AKAP8L PIGU DNAJC10 EWSR1 ADD1 CPS1 MPRIP NAMPT KARS1 MRPL3 SNRPD2 ASPH SRP68 GBA1 RPS19 ECHS1 ATP12A HSPA2 PRPF38B RFC5 DSG1 RPL10 CEBPZ TST ACADVL TRIM21 RPN1 MYO1C MRPS18B RPL12 NFKB2 RDH10 DDX6 PRPF3 NUMA1 MRPL15 ACOT9 DDX51 UPF1 SLC25A24 UBA2 NDUFV1 MRPS21 MYO19 RPS28 MCU KRT10 POLR2H ESF1 ATP6V0D1 KDELR2 RAB1A MIF SSB ATP5PB DHX30 UTP18 DNTTIP2 AKR1C2 RTCB MRPS35 MGST1 PSPC1 ARPC2 EIF3F PRP4K VRK1 FLG2 DDX21 MRPS34 SRPRB RPS12 NOP53 GNB1 HNRNPH2 KNOP1 MRPS9 SLC25A13 PARP4 EBNA1BP2 TUBB TUBB3 IGF2BP2 TOMM40 RPL35 NCAPD2 RSL24D1 THOC2 USP7 MCM5 ANAPC1 HMGA1 EIF2S1 LAMA5 VDAC1 U2AF2 MRPL4 HP1BP3 SFPQ MAGT1 RCL1 JUP SNRPD1 PTDSS1 STAU1 KYNU EML4 ABCE1 VKORC1 PSMC4 RPL27A SEC23A METAP2 DDX31 ARL1 ABCF2 PTCD3 MSH6 AKR1D1 PCM1 MRPS14 ALDH3A2 PSMB5 MTHFD1 KRT18 PA2G4 SOAT1 MCM6 HSD17B10 LBR PSMB4 PRPF4 KRT8 MTUS1 DHX37 ATP5F1C TUBB4A DHX15 EARS2 RAB13 SARS2 OAT RO60 GMPS YWHAB TRMT6 PC RBM15 SPTBN1 TFB2M HLTF NOLC1 POLR2C STT3A AKR1B10 GPX8 GEMIN4 ADAM9 RPL5 HUWE1 ESYT2 HSPB1 ERLIN1 THEM6 NME4 ATP6V1C1 TECR PYGB MRPL30 FLOT1 EIF3A GNA13 SART1 RAB18 TWF1 DDX18 MRTO4 LMCD1 ARF5 WDR5 KRT85 GNL3 RRBP1 ARL8B PSMD8 HNRNPR BAZ1B POR SLC67A1 PGK1 BCLAF1 ELAVL1 RAB14 CMAS XRCC6 RPL18 AHSA1 S100A9 RAP2C PES1 SF3A2 EIF4E DDX54 RPL32 EFTUD2 CENPV CSTF1 YWHAG SLC27A2 DLST WDR12 NDUFA13 ACADSB EIF2S2 COXFA4 FAU FXR1 REXO4 PTBP3 BAIAP2L1 MRPL35 SEC22B MRPS5 CCT7 IGF2BP1 ACTR2 MBOAT7 DHX57 FLNB H1-10 PSMD3 EXOSC10 COTL1 FUBP1 ERLIN2 HNRNPH1 FGA MACROH2A1 NDUFS8 PHF6 NOP58 SCD PPIB HDAC1 PLEC PDHB YLPM1 AUP1 RPL7A RPL35A CAMK2D SMU1 CHTOP COIL MRPL16 SUCLG1 SEC61A1 RPL22 DDB2 SRSF1 DTYMK WDR33 PSMA5 NUTF2 BRIX1 SPCS3 RPS18 RARS1 CNBP ATP6V1A PARN MCM4 MEPCE RAC2 DERA GLS DNM1L RAB10 KPNA2 ZC3HAV1 NAP1L1 XPO5 PYCR2 SLC39A7 APOA1 SNRPD3 KRT19 LIMS1 LRRC59 WDR75 PRSS3 STAT1 ARPC4 NUP93 H1-0 EEF2 SAFB PSIP1 WDR46 HNRNPA3 DKC1 TRAM1 ATP1B1 RANBP2 ETFA EIF3D CMSS1 DNAJC11 PSMB2 UBE2M POLR2B DCAF13 RBM47 DNAJC13 RCN2 ARHGEF1 DSC1 SND1 CORO1A PUS1 IMP4 SUPT16H SRRT RPS13 SON PNN TMEM126A TUBA4A KPRP RPS15 SRSF3 MYH9 UMPS RAB8A MRPL57 RPL7L1 MVP MAP1B LASP1 MYOF LYAR CLPTM1L P4HB YIPF5 RPL37A FMR1 RBM14 NPM1 NOP9 AHNAK DDX56 EPHA2 RPL28 NDUFA12 COQ5 EIF4G1 SLC12A2 SF3B6 NUDC ACOT13 ALDH1B1 XRN2 RAB3B PRPF31 CCT6A TMPO SLC35F6 FAM107B ILF2 PDHX RBM34 FIP1L1 H3-7 NOP16 RUVBL2 MSH2 CAND1 CPSF7 RBPMS PSMA4 ATL3 TOP2A ATP2A2 TBL1XR1 STRAP NCLN F2 PHB2 BMS1 CNP SCAMP3 FSCN1 ATP2B1 PRDX1 WDR3 TSLIG3A SRP14 RPL13 FUS POLR2A RPL27 PRORP RPL21 SRPK1 LSG1 RRP9 PSMD14 PGAM5 TXN SRSF9 PSMC6 IPO4 SMC1A YWHAQ SLC25A12 EPRS1 NIPSNAP1 PYCR1 RAB21 CSNK2A2 YTHDF2 MRPL19 TMED10 PABPC4 UBTF EIF2AK2 HNRNPA0 CAPN1 SRRM1 NDUFA10 FDXR KRT14 RPL23 LGALS1 UBA52 RPS23 SLC6A6 COPB1 MAP7 DDOST TFG H1-5 NOL7 SAP18 TMCO1 MRPL47 UQCRQ SUCLG2 RPL15 SIPA1L3 RRP1 GTF3C3 COX7A2 PTBP1 KRT16 S100A6 STRA6 MRPL9 RPL3 EBP SNRPA1 EIF6 FAF2 EHD2 ENO1 MRPS11 GPATCH4 RANGAP1 DDX5 YARS2 COPA LCLAT1 NUP98 PSMD11 GPI NPM3 ELMOD2 SLC25A3 MRPS26 NSDHL NOP2
